Source: Rummagene, which extracts columns of genes from supplementary tables. Genes are given as human symbols even where the study used another organism, and not in the table's order.

Genes (915): ZRANB1, MARK3, HEY1, PPM1B, WDR1, FSTL1, QKI, SETX, ZNF704, CDC27, IAH1, MYH2, LGALS8, HIPK2, WWP2, EME2, EBF2, MOCS2, RBM18, CENPI, IRAK1, ARNT, TRIM63, PCDHA1, GC, PA2G4, HPRT1, DDN, PPP1R3C, PELI2, LAD1, BTF3L4, TGFBR3, MFAP5, TRAPPC3, CTSK, IGF1, GJB6, RAB11A, CXCL14, POLG2, IP6K3, SPA17, CCNF, FAM156B, CPLANE1, LRCH4, ASB5, RAPGEF4, GPM6B, THBS4, DAP3, LARP4B, SOX17, WHAMM, RSPO2, PCDHA9, RASL11B, NAV3, SCGB1A1, ICA1L, MYH7B, PNRC2, SGSH, MSR1, MYL1, HSF2BP, SGCG, SERPINB1, SLC37A3, STX2, OLFML2A, TIGD4, PRR16, ZNF175, MED30, LPAR6, STN1, RNF8, DIP2C, MYBPC1, FOXJ3, LARP6, SNAI3, ZNF135, SLC4A5, CREB3L1, DCBLD2, COL3A1, ZNF211, NOL10, SP1, GOLGA7, TOGARAM2, BOLA2, PDLIM5, COG1, PPP2CB, GPLD1, NIPSNAP2, AS3MT, TRERF1, MYL11, CDIN1, ZMYM4, ZNF830, FNDC5, CCL17, HMGXB3, TMOD4, TAS2R14, HEMK1, TCF4, PTPN14, PXDN, APCDD1, DCAF15, ATP10A, ZNF311, APP, XIRP2, TPM3, S100A11, FIBIN, GOLGA6L2, RCAN2, GALP, TUBD1, RFTN1, C1QTNF3, GMNN, CCNL1, RASGRP3, ACTC1, KLHDC2, FKBP10, JAK1, FILIP1, ASPN, CADM1, SPARC, OR2J2, CYTH4, TRIM56, SMTN, STXBP2, IFT57, BNC2, TRIM46, TWSG1, ARPC2, PHF20L1, NHSL1, SYNPO2, TMCO1, PARVA, HSPD1, TLX1, C11orf24, IRS1, SMAD7, KPNA3, MAX, PRKG1, EPS8L1, CST4, MYOC, KIF1B, TLR4, ESR2, RPL7L1, ZBTB20, TTC9, FOXP2, FAM178B, TNS1, OLFML2B, TRHR, VCPIP1, UTY, IFT25, UQCRB, ACTG2, TGFBR1, CMYA5, SFRP4, MEOX2, PSD3, RRP8, CNIH4, KCMF1, STXBP6, GOLGA2, LMO3, TMEM150C, VSIG1, NRN1, HOXA13, CREB1, ZNF569, PLAG1, ZNF639, TBX3, EEIG1, GIMAP1, COL11A1, KIF15, FRMD6, TFPI, KALRN, RUNX1T1, EGFL6, WFDC1, SORBS1, CYTH2, ZNF394, LIMCH1, PCCA, IFT38, ATP1A2, HIF1AN, EXOSC10, ZNF257, IVD, CROT, NAP1L5, C5orf58, TPM1, ABCC9, ZNF436, DHTKD1, SI, SYNJ1, MACF1, PRIMA1, ANO1, COL25A1, TNNC1, SMAD1, GALNT5, ADAMTS3, TAF7, MYOZ1, PRKAR1A, PRTFDC1, HECTD2, TMEM100, ALDOB, HSPB3, RETREG1, WLS, SEL1L3, MYH7, TMEM219, TDRD6, EVPL, TIGD6, CEACAM21, UBXN7, EIF1AY, TCN1, MDM4, SNAI2, TPRKB, LONRF1, KCNC3, APOLD1, ACTN2, SP100, SNTB2, MYNN, TCAP, ITPRID1, FBXO36, OR8G1, SMARCA4, CNRIP1, HSPB6, BPNT2, F2RL2, ZNF703, POMZP3, NRDC, IRS4, MTX1, ZNF365, SHB, NGB, TRMT6, ANKRD53, CYP2U1, ILDR2, SLC12A7, MB, BICC1, LANCL1, PHLDB2, DERA, PIGK, DHRS9, GRIK5, CD99, TPD52, DCLK1, CARS2, OTUD1, KIR2DS4, ABHD10, ACTR2, PCCB, TGM2, KLHL29, RECQL, POLR1B, CILP, CD28, C1QTNF7, GUCY1A2, CNPY2, OSR1, NPHS2, PWWP2A, NR6A1, BRCA1, HIF3A, MFSD8, HIPK1, FBXO22, CNTN1, MYOZ2, COL4A5, MMP19, AKAP1, TMEM182, RPAIN, RALGPS2, OSBPL7, HNRNPUL2, C20orf202, MSRB3, MICALL2, MYOM3, MRPL9, EHD4, TLE1, LAMA4, TMOD1, MYOT, CLDND1, ADAM12, WDFY3, CST1, MEF2A, NEB, BRAF, CAVIN4, PCBP2, AOC2, GASK1B, CRHR2, PRKRA, SCG3, FAM184B, CDH24, MTRFR, EMP1, FLNC, MTMR2, MITF, EEPD1, MATN3, POGLUT3, MARVELD2, SART3, CNTLN, TTN, MYLK3, NOL7, ZNF114, DEPDC1, AQP12B, ANGPT2, SOX5, POLQ, TRPV3, ZNF862, EIF4A3, ALKBH6, TAPT1, KLF2, AQR, SPTBN1, TACSTD2, SMPX, ESYT3, TNNI2, ZC3H4, CPXM1, SYT7, INS-IGF2, RBMS3, RHOBTB3, SMARCA2, HNRNPR, CCL22, MEGF10, GBP3, UBQLN4, B4GALT1, SMO, KRTCAP2, VIP, LYVE1, KLC4, SIX1, PURG, CNGB1, COX7A1, PREX2, POLR2K, OR14J1, MGP, CFL2, MMP13, CDK6, CNOT2, CFD, ATOH8, DUSP4, VRK1, PBX2, C5, MPZL1, FABP4, NT5E, RAD52, MYL3, PTPRD, LRRC17, TATDN3, LRRC14, KLHL27, ADK, ARHGAP26, ACTA1, ABRA, SLC29A1, CA3, ACTL7A, TNNC2, ARHGEF7, SENP8, CCN4, TFCP2, KDM5D, FGFR1, TNNT1, POM121L12, MORF4L1, GNAS, SMARCE1, ERG, RUNDC3B, SRP9, FAM199X, ZMAT3, SEMA5A, MAP3K20, ADI1, MAML1, NTN1, ASMTL, OR5J2, GLS2, BLM, TRIM38, CNNM2, USP51, CALCA, TIPE3, SLC37A4, PIK3R4, PCDHB14, H2AZ2, LLGL2, VEPH1, SPATS2L, DTL, PALMD, OGG1, RAPGEF5, PHF20, ZNF423, FAM13C, PADI2, CNTN2, CHRM5, RNF144A, KLF7, GAB1, PEX3, STYXL1, ADAMTS16, MDGA1, ABI3BP, CAND2, RBM24, UNC5B, ROBO2, ST14, FAM3A, EMP3, TAPBP, KRTAP1-3, CASQ2, USP9Y, ZNF326, NEUROD4, AHNAK, KPNA2, OMD, DDX6, HEXA, CCDC50, COL2A1, KCNG2, BTBD8, BIN1, HLA-C, COL12A1, PRKCA, PTPN23, GNG11, B4GALT5, USP2, NOC3L, COL1A2, RPS6KA2, OTULINL, ATP2C1, PNLIPRP1, FSD2, LGR6, SLC25A37, NTSR2, H1-2, PLA2G12A, LSM6, TIMP3, HECTD1, AP1G2, SAT1, AHDC1, RIMKLB, MPZL3, MAP3K5, RPS4Y1, FBXO38, CPS1, MYH13, CCDC18, NIPSNAP3B, AJAP1, DYNC1I1, VIT, OGN, NFE2, GAL, C6orf89, TPM2, EDN1, RAB7A, STAM2, COX8C, LMX1A, S1PR3, LENG8, CLOCK, FABP7, GTF2H3, PHLDA3, GUCA1B, CEP350, HNRNPD, PIP4K2C, TRPM4, HMGA2, ZNF224, MCTP1, RAB11FIP5, FBLN7, POLI, ZBTB43, TAF8, PSMB2, ANKRD26, MLF1, H2BC5, MAN1A2, RANBP3, PDGFRA, ING3, MSI2, POSTN, POLK, NAP1L1, CSRNP1, PARP9, FAS, NLRP11, SOX3, CLCN7, TPK1, RHOQ, SLX4, MYO3A, FKBP5, DPY30, FBXO30, LIPH, CYLD, POLR1H, IGF1R, KANK2, RCCD1, GUCY1B1, RYR3, SNX19, KLF9, PRR5L, HSPA2, SLC39A1, VGLL2, PDE7A, AP1S2, PDE4DIP, THEM4, MYOM2, COL10A1, RNASE4, CBS, CCL3L3, ANGPT1, LTAP1, PTPDC1, ZNF250, PALLD, FKBP7, KRT36, SNED1, ST6GALNAC5, CLSTN2, CRYZL1, PLCB1, DCN, TMEM171, ANKRD23, ASPG, PFKM, CLN3, POLR2H, XRCC4, LANCL2, TCEAL7, SNCAIP, SPTLC2, LDB3, LITAF, MRTFB, KCNJ6, FOXO1, ARHGAP1, ADH1C, SERPINE1, ANKRD11, MAP4K4, DYNC2I1, SPARCL1, ZFYVE19, WARS2, ZNF219, TNRC6B, TXLNB, LRRN3, SMC1B, FYRD1, KLK3, TMEM38A, JDP2, DENND11, EMCN, TMEM225, STK17A, APOBEC2, MYT1L, CLMN, TNNT3, MATCAP2, RAB31, RARB, SLC7A8, CDC42EP3, SIRAL2, CFTR, CACNA2D1, PRMT2, SEC23B, MS4A1, CUX1, HOXD8, MRPL20, ZNF738, EDDM3B, GNA14, CSTB, CATSPERT, PITX2, TNXB, GPC5, LILRA5, DAGLB, ZEB1, CAVIN1, SERBP1, GPRC5A, CDKL2, ZNF521, DDX3Y, SLC25A23, ZFY, RGL2, MAPT, ZNF655, CNPY4, ZMYM2, ITGB3, UBA1, CSRP3, DISP1, ACADVL, HEATR1, FKBP4, SEC16B, MS4A2, FAT4, PFDN4, NPTX2, CHD4, NLRP3, PSPH, KIF26B, DOCK4, CHD8, WAC, CRACD, SMC2, TMCC1, PANX1, CPA3, FABP3, PDLIM3, SPON1, STK32B, SLC25A29, CYYR1, TNNI1, DDX43, POPDC2, SPECC1, PLA2G4B, CABCOCO1, PTPN22, ACP6, NGEF, LATS2, ZNF641, FBXW10B, RAB15, BAZ1B, TMEM74, COPB2, COPS8, CFLAR, HELLS, LYRM7, PTPN6, SOHLH2, RHOJ, NDUFS4, XIRP1, SCYL3, RYBP, C18orf54, RNF13, ANTXR1, CKM, PLA2G6, GTF3C3, YTHDF3, JAZF1, GGNBP2, PLN, QRSL1, PROCR, ST6GAL2, RPH3AL, AOC3, SIK2, NIPAL2, MYOM1, NDST4, PHF5A, EFNA1, CSHL1, HSFY2, SLN, HTRA1, SYNM, EPN3, FBN1, ATP2A2, USP4, NOX4, ECM2, PGAM2, SMG7, LCA5, HTR7, AGAP1, PACRGL, PSMG4, NPEPPS, SYTL1, DONSON, SETD3, CHRM3, GRIN1, MAD2L1, MBP, PAX8, DCLK2, PHF1, APBB2, CD274, AK1, HCFC2, TNFAIP2, GADD45G, COG5, FSD1L, TAF15, WDR93, ZKSCAN1, GJB2, INTS2, GATD3, NPY1R, FSCN1, SGCB, PRICKLE1, LMOD2, PLXDC1, EFNA4, MAFB, CAV1, RAB25, FRY, KCTD18, KLHDC10, TEAD3, CYB5A, COL5A1, FHL1, AKR1C3, PTPRN2, B3GALNT1, LDAF1, MYH6, TRIM14, SLC31A2, DENND5B, SERPINA9, TCF12, PTHLH, REG4, POLA1, KLF12, GADD45B, GRK4, ABHD11, AIRIM, DDIT4L, RFTN2, OSTF1, KCNK16, ELN, MUC4, TRIL, SPAM1, SLC16A14, NEXN, TYR, SPINT1, PUS3, KITLG, NDRG3, EIF3I, DOK6, TRIM45, P2RX4, NIPBL, WSB1, MYL2, BLTP1, ICAM1
Column: CAS-109-642-s005.xlsx-Sheet1-Offical_gene_symbol
Caption: r value >.7 or < −.7 with SLC35F2 were extracted from this dataset (Table **S1**)  Click here for additional data file

Genes (22): PRKCA, FGFR1, MAP4K4, TGFBR1, RASGRP3, FLNC, PLA2G12A, GADD45B, FAS, BRAF, DUSP4, GADD45G, HSPA2, MAX, MAP3K20, PDGFRA, PLA2G6, MAPT, CACNA2D1, PLA2G4B, RPS6KA2, PPM1B
Column: CAS-109-642-s005.xlsx-Sheet2-Offical_gene_symbol_enriched_in_MAPK_pathawy_using_KEGG_pathway_analysis
Caption: r value >.7 or < −.7 with SLC35F2 were extracted from this dataset (Table **S1**)  Click here for additional data file

Genes (58): CDK6, INS-IGF2, TGFBR3, VIP, BLM, SERPINE1, NDUFS4, PRKRA, PTPN6, FABP3, PTHLH, IRS1, CD28, TGM2, PDGFRA, NTN1, EDN1, HIPK1, IGF1R, XRCC4, FABP4, FABP7, XIRP1, MITF, HIPK2, ESR2, CD274, IGF1, TLX1, MDM4, B4GALT1, SCGB1A1, S100A11, FGFR1, ARNT, SMO, GAL, TGFBR1, EMP3, NAP1L1, GJB6, SMAD1, FYRD1, PRKCA, FOXP2, CAV1, ZEB1, WFDC1, RARB, S1PR3, FOXO1, KITLG, CCL3L3, BRCA1, TBX3, NOX4, SMARCA2, SPARC
Column: CAS-109-642-s005.xlsx-Sheet3-Offical_gene_symbol_enriched_in_regulation_of_cell_proliferation_using_GO_analysis
Caption: r value >.7 or < −.7 with SLC35F2 were extracted from this dataset (Table **S1**)  Click here for additional data file

Paper: PMC5834798
